Gene lists read by software from the paper's tables and supplementary files (Rummagene). Names were converted to human gene symbols, whatever the organism studied; row order is not kept.

Genes (17): ABCA1, APOB, APOC1, APOE, BUD13, CELSR2, CETP, COL18A1, FHIP1A, LIPC, LIPG, LPL, PCSK9, PMFBP1, SLC12A4, SLC22A3, ZGLP1
Column: 41467_2022_Article_30098.nxml--Gene_Nearby_gene
Caption: Stage **2**  Summary of associations detected in Stage 2 GWAS (meta-analysis of AWI-Gen and four other African cohorts). Additional details in Supplementary Data 6PCSK9CELSR2RP11-116D2.1, AC012361.1ST6GALNAC2P1, FUNDC2P2FHIP1AHAVCR1, TIMD4LPA, LPAL2PMFBP1ZGLP1LDLR, SMARCA4APOERP11-115J16.1LPLLIPCCETPSLC12A4LIPGRP4-771M4.3, ATG4CRP11-719N22.1, FHITBUD13AC012181.1, CETPAPOC1COL18A1APOBSLC22A3ABCA1PMFBP1, RP11-328J14.1

Genes (9): APOC1, APOE, CELSR2, CETP, COL18A1, GATB, LDLR, LPL, PCSK9
Column: 41467_2022_30098_MOESM4_ESM.xlsx-Supplementary_Data_3-Unnamed_13
Caption: (age and sex) in the six AWI-Gen study sites are summarized in Supplementary Data **1**  Supplementary Data 1-10

Genes (16): ABCA1, APOB, APOC1, APOE, BUD13, CELSR2, CETP, COL18A1, LIPC, LIPG, LPL, PCSK9, PMFBP1, SLC12A4, SLC22A3, ZGLP1
Column: 41467_2022_30098_MOESM4_ESM.xlsx-Supplementary_Data_6-Unnamed_5
Caption: (age and sex) in the six AWI-Gen study sites are summarized in Supplementary Data **1**  Supplementary Data 1-10

Paper: PMC9095599
